Source: Rummagene, which extracts columns of genes from supplementary tables. Genes are given as human symbols even where the study used another organism, and not in the table's order.

Genes (10): AKR1C3 CYP17A1 CYP19A1 CYP1A1 ESR1 JUN MAPK8 RELA STAT3 TP53
Column: wjgo-17-6-105782.nxml-Table_2-Gene_ID

Paper: PMC12179932
